Paper: PMC12647431
Gene lists read by software from the paper's tables and supplementary files (Rummagene). Names were converted to human gene symbols, whatever the organism studied; row order is not kept.

Column: 43556_2025_Article_366.nxml-Table_1-Isoenzyme
Genes (5): ACSL4, ACSL6, ACSL3, ACSL5, ACSL1
